Gene lists read by software from the paper's tables and supplementary files (Rummagene). Names were converted to human gene symbols, whatever the organism studied; row order is not kept.

Genes (7): CCL3 CCL4 CCL5 CXCL1 CXCL10 CXCL13 CXCL2
Column: main.nxml--Chemokine
Caption: CXCL2, CXCL10 or CXCL13 levels in the BALF following the induction of lung inflammation (**Table 1**)  Chemokine levels within the BAL of DR3wt and DR3ko mice following acute and chronic allergic lung inflammation. Following OVA-induced allergic lung inflammation, BAL fluid was isolated and the supernatant used to determine chemokine levels using ELISA. No significant differences were seen. Significance determined using t test comparing DR3wt and DR3ko OVA challenged groups. Values represents mean ± SEM (n = 6 DR3wt and DR3ko mice per treatment)OVA^CCL3CCL4CCL5CXCL1CXCL2CXCL10CXCL13

Paper: PMC5736020
